Gene lists read by software from the paper's tables and supplementary files (Rummagene). Names were converted to human gene symbols, whatever the organism studied; row order is not kept.

Genes (76): HTT, TTBK2, RNF4, LEF1, G2E3, METAP1, INO80, GABRR2, RNF185, NTRK3, NAV2, FBXO21, ADD1, PHF14, RAPGEF2, AOX1, ACTR2, PSMA1, RDX, ZNF527, MARCHF7, BARHL2, NOAZFP, PLA2R1, FNDC3B, CBLB, MTMR3, RBFOX1, BAZ2B, THADA, ANLN, CAPN3, EPS15, C10orf67, HS2ST1, METTL15, TEX2, SPINT2, TRAT1, CARTPT, RIN3, UST, FUCA2, CUL5, DKK3, SCUBE2, OSBPL9, MORC1, MUC19, SERGEF, FMNL2, TNFSF10, SORCS3, UBIAD1, KIF1B, TCF12, RFX4, SNTB1, RBMS2, ZMIZ1, NSUN6, PSMA6, CYSLTR2, SH3GL2, EXD1, LDLRAD4, AMZ1, MRPS5, EIF4E, TMPRSS2, TANC1, ADGRE1, GCNT3, WRN, SAP130, NOX4
Column: 41598_2019_47711_MOESM1_ESM.docx-4-PSGs
Caption: from 11 breeds, wild boar: 9 across China for whole genome resequencing (Supplementary Table **s1**)  Supplementary information

Genes (190): POLR2D, TCTN2, SSB, G2E3, NTRK3, LHFPL7, CSRNP3, EZH2, NDUFA6, FMNL2, TNFSF10, CBLN3, WDR33, GALNT3, WRN, UNC50, CAPN3, TTBK2, KRIT1, ADD1, METAP1, NCOA7, SORCS3, UIMC1, CROT, AMZ1, MTMR3, SERGEF, DDX55, CLGN, RIN3, ABCB4, TCF12, ANKRD31, NOAZFP, UQCR11, CIDEB, TEX2, EPAS1, CATSPERG, ZNF527, NPPB, ENO2, HOXC10, LRRD1, EIF2B1, GRK7, LRRC23, ELMOD2, THOP1, SPSB2, NRG3, PSMD8, SEC63, EXOSC10, HINT3, CDADC1, TGM1, NAGA, BUB1B, RBFOX1, SPINT2, RFX4, TXNDC8, CLCN6, GGN, SDR39U1, RBMS2, ZNF420, FNDC3B, TM9SF4, DHX36, SCUBE2, PDE3B, LDLRAD4, APOD, USP9X, TXN, ADGRE1, EIF4E, UBIAD1, INO80, SCAP, ACTR2, RABGGTA, CNDP1, EPS15, RRAS, KHNYN, SPRED3, NF2, MBD3, PHF2, MELTF, DPPA4, PRMT1, SGSM1, CARTPT, HS2ST1, PSMA6, PPP1R2, MUC13, FUCA2, MTOR, MUC19, PIK3R2, TANC1, SH3GL2, METTL5, IFT57, PSMA1, FAM133B, ALDH7A1, IFI30, MRPS5, EXD1, COQ3, TRIM2, PTPN23, CCDC91, TMPRSS2, BARHL2, SELENOW, RNF4, METTL15, RHBDD3, CNDP2, NIPSNAP1, ZNF703, RNF150, DHRS1, EWSR1, SGTA, F2, NAV2, GTF2H3, DKK3, MEX3D, PHF14, HTT, RNF7, GCNT3, CBLB, ANLN, RRAGC, TRAT1, GABRR2, SENP7, MARCHF7, SMN1, THADA, SNTB1, GRM3, TIMELESS, PEX1, BCR, SCAF1, MIP, NOX4, UST, ACSBG2, TRMT11, DLG1, KIF1B, MATCAP2, PHF19, C10orf67, CYSLTR2, MORC1, PLA2R1, FBXO21, BDP1, MLNR, CUL5, BAZ2B, MSH4, OSBPL9, ZNF408, NSUN6, RAPGEF2, EMID1, MYCBP, RDX, LEF1, COA5, ARHGEF26, SAP130, AOX1, RNF185, ZMIZ1
Column: 41598_2019_47711_MOESM1_ESM.docx-5-Gene_symbol
Caption: from 11 breeds, wild boar: 9 across China for whole genome resequencing (Supplementary Table **s1**)  Supplementary information

Paper: PMC6685962
